Paper: PMC7668190
Gene lists read by software from the paper's tables and supplementary files (Rummagene). Names were converted to human gene symbols, whatever the organism studied; row order is not kept.

Column: CTM2-10-e229-s001.docx-6-Gene
Caption: Supporting Information  Click here for additional data file
Genes (15): CEP120 CR2 FAM3C FZD1 HINT3 IMPACT INTS6L MCM6 MIS18BP1 NDC80 PARP9 PRELID3B RRS1 SLC14A1 TENT2
